Paper: PMC8042316
Gene lists read by software from the paper's tables and supplementary files (Rummagene). Names were converted to human gene symbols, whatever the organism studied; row order is not kept.

Column: fmed-08-598810.nxml--Item_No; fmed-08-598810.nxml--Item
Caption: of agreement and disagreement (dichotomized values) with the six coding items are shown in **Table 3**  Proportions of agreement to coding ItemsC1C2C3C4C5C6
Genes (5): C2 C3 C4A C5 C6
